Source: Rummagene, which extracts columns of genes from supplementary tables. Genes are given as human symbols even where the study used another organism, and not in the table's order.

Genes (361): ABCE1, ABHD2, ABLIM3, ACACA, ACE, ADAMTS1, ADAMTS16, ADAMTS18, ADAMTSL1, ADAMTSL2, ADD2, ADGRE2, ADGRG1, ADGRL4, ADGRV1, ADK, ADORA1, ADRA1D, ADRB2, AGMAT, AIM2, AKR1C1, AKR1C2, AKR1C3, AKR1C4, ALPL, ANGPT1, ANO4, ANXA1, APOA1, AREG, ATP5MG, ATP5PD, ATP8A2, AVPR1A, B3GALT5, B4GALT6, B4GAT1, BAD, BATF, BCAP29, BCL10, BCL2, BCL2L1, BCR, BGLAP, BMP2, BMP4, BMS1, BRMS1, C1QBP, C1QTNF1, CACNG7, CADM1, CALM3, CAMK1, CAMK2A, CAMK2B, CAMK2N1, CCL13, CCL2, CCL3, CD83, CD8A, CD9, CDH20, CDKN2A, CDKN2B, CEBPA, CHL1, CHST4, CIAO1, CLEC12B, CLU, COLEC12, COPZ1, CORO1C, CORO2B, CPT1A, CRABP2, CRACD, CRHBP, CRLF2, CRTAM, CSF1, CSRP3, CTNNBIP1, CTSK, CTSL, CX3CL1, CXADR, CXCL1, CXCL10, CYP19A1, CYP2J2, CYP46A1, CYP4F11, DAPK2, DCC, DGAT2, DKC1, DNER, DRD2, DUOX2, DUSP4, DUSP5, EDA, EDNRB, EFNA5, EMILIN1, ENAM, EPHA4, EPHB2, ERI1, EXT2, F2R, F2RL1, F2RL3, FABP5, FAM20C, FBXO27, FDXACB1, FGF12, FGF16, FKBP1A, FLT1, FMN1, FPR2, GABRA5, GABRB1, GALNT9, GCLM, GDF10, GFAP, GLDC, GNAI2, GNAI3, GPNMB, GPR27, GPR4, GPR65, GPR68, GPRASP3, GRIN2A, GRM5, GSTP1, HAND2, HEYL, HLA-DMA, HLA-DMB, HLA-DPB1, HMGA2, HMOX1, HPGD, HRH2, HS3ST2, HSP90AA1, HSPA5, ID1, IDH3G, IDO1, IFNA13, IGF2BP1, IGFBP5, IL1A, IL1B, IL33, IL34, ITGA2, ITGB2, ITGB8, ITM2A, JUP, KCNK2, KCNN4, KITLG, KLK7, KLRC1, KLRC2, KLRC3, KLRC4-KLRK1, KLRK1, LAMA3, LAMP2, LCP1, LPAR1, LPAR4, LRP4, LRRK2, LTBP1, LY96, MALSU1, MAP2, MAPK8IP1, MCHR1, MDFI, MDK, MERTK, METTL8, MGAT4B, MGP, MMP8, MON1A, MPC2, MTSS1, NDN, NDUFS5, NDUFS6, NEFL, NIP7, NKD2, NKX6-1, NLGN4X, NLRP3, NOP14, NOX4, NRP1, NTRK3, NUCLEOLIN, OAS3, OR2AG2, OR2D2, OR4F29, OSR1, OSTN, P2RY2, PAIP1, PAK1, PALMD, PARK7, PAX8, PCDH15, PDE1B, PDK4, PECAM1, PF4, PFDN6, PITRM1, PKIB, PLA2G10, PLA2G1B, PLA2G3, PLA2G5, PLA2G7, PLA2R1, PLAT, PLAUR, PLXNA4, PPARG, PPARGC1B, PPIB, PPIF, PRDM1, PRDX2, PRL, PRLR, PRMT5, PRNP, PSMD10, PTHLH, PTN, PTPN22, PTPRU, RAB27B, RAB7A, RAB7B, RASAL3, RBPJ, RELB, RELN, RGCC, RGMA, RGN, RHOU, RIGI, RNF180, ROBO2, RORB, RRP15, RSPO2, RTN4RL1, RUVBL1, SCARB2, SCG2, SCN4B, SCNN1G, SCUBE3, SEMA3A, SEMA3D, SEMA3E, SEMA4B, SEMA6D, SERPINA1, SERPINA12, SFRP1, SH2D1B, SHANK1, SHH, SLAIN1, SLC24A4, SLITRK1, SLITRK4, SMOC1, SNCB, SNX12, SOCS5, SOX11, SOX9, SPACA3, SPI1, SPP1, SPRY2, SPRY4, SRI, ST18, STX1A, SUCNR1, SVIL, SYK, SYT1, SYT4, SYT7, TAS2R14, TBCA, TBXAS1, TCF21, TFAP2B, TFPI2, TGFA, TGFBR2, THEM5, TIMP4, TIPE3, TLL2, TLR2, TMED7, TMEM100, TMEM119, TMEM98, TMOD1, TNFRSF11A, TNFSF11, TOMM40L, TOMM5, TREM1, TREM2, TREML4, TRIB2, TSPAN6, TSR3, UCHL1, VAV3, VCP, VTCN1, WNT2, WNT5A, WT1, WWTR1, XRCC5, ZBTB16, ZNF365
Column: NIHMS2045162-supplement-Supplementary_Table_2.xls-GO_MSC-MEMvsMSC-KSHVMEM_Long-Unnamed_18

Genes (376): AATF, ABCB1, ABCC8, ABCD2, ACAT1, ACE, ACP3, ACSL1, ADAMTS18, ADAMTS5, ADAMTSL2, ADORA1, ADRA1D, AJAP1, AKR1B1, AKR1B10, AKR1C2, AKR1C3, AKR1C4, AKT1, ALDH2, ALPL, ANGPT1, ANK3, ANO4, APOA1, APOA5, APP, APRT, AREG, ARHGAP40, ARPP19, ASMT, ATP5F1B, ATP6V0D2, ATP8A1, ATP8A2, BAIAP2, BATF, BCL10, BGLAP, BMP2, BOLA2B, C1GALT1C1, C1QBP, C1QTNF1, C3AR1, CACNG7, CADM1, CALM3, CAMK1, CAMK2A, CAMK2B, CASP3, CBLN1, CCL13, CCL2, CCL3, CCL7, CD9, CD96, CDKN2A, CECR2, CHMP2A, CLIC4, CLTRN, CLU, COA3, COA4, COL8A2, COLEC12, COPB2, CSRP3, CTHRC1, CTNNBIP1, CTSL, CX3CL1, CXADR, CXCL12, CXCL14, CXCL3, CXCL5, CYCS, CYSLTR2, DCBLD2, DCC, DCDC2, DGKB, DHRS2, DISP3, DMBT1, DNAAF4, DNAJB1, DNAJC3, DNER, DOCK2, DRD2, DSEL, EDNRA, EDNRB, EFNA5, EGR3, EIF3I, ENPP1, EPB41L3, EPGN, EPHA4, EPHB2, ERLEC1, EYA2, F2R, F2RL1, F2RL2, FABP3, FABP4, FABP5, FAM20C, FBXO44, FGD3, FGF12, FGL2, FKBP1A, FMN1, FOXA2, FPR2, FTH1, FYCO1, GABRA5, GAL, GALNT14, GALNT8, GNAI2, GPR20, GPR27, GPR68, GPRASP3, GPX1, GRIN2A, GRM5, GSTA4, GSTM1, HEYL, HLA-DMA, HLA-DOA, HLA-DPB1, HLA-DQA2, HMOX1, HPGD, HSPA4, HSPA5, HYOU1, IL1A, IL1B, IL33, IL34, IL6ST, ILDR2, IRAK2, ISLR2, ITGA2, ITGB6, ITK, ITM2A, KCNN4, KITLG, KLK7, KLRC3, KLRC4, KLRC4-KLRK1, KLRK1, LCP1, LOXL4, LPAR1, LPAR3, LPXN, LRP4, LRP8, LRRK2, LYNX1, MAP2, MAPK8IP1, MAPK9, MDGA1, MDK, MGAT5B, MLEC, MMP14, MMP2, MMP8, MRPS12, MRTO4, MT3, MYO5A, NCOA4, NDN, NDUFS8, NDUFV3, NEURL1, NF2, NFIB, NKX2-6, NKX6-1, NLGN4X, NOB1, NOX3, NPM3, NR0B1, NRP1, NRROS, NXNL2, OAS1, OR1K1, OR2AG2, OR4F5, OSR1, OTOF, OXCT1, PAK3, PAK5, PAX8, PDGFRA, PF4, PFN2, PIK3CG, PLA2G1B, PLA2G3, PLA2G4A, PLA2G5, PLA2G7, PLAUR, PLXNA4, PNP, POU2F2, PPARG, PPARGC1B, PPFIA2, PRDX2, PREX1, PRLR, PRMT3, PRNP, PRXL2A, PTAFR, PTGER2, PTGES3, PTN, PTPN22, PTPRO, RAB34, RAB38, RAB7A, RAB7B, RAC2, RANBP17, RASAL3, RASIP1, RGMA, RHOJ, RHOU, RNF125, RNF144A, ROBO2, RORB, RPF2, RPS27L, RSPO2, RTN4RL1, S100A4, S1PR3, SCARB2, SCN2A, SCN7A, SCNN1B, SCNN1G, SDC4, SDF2L1, SDHB, SEMA3D, SEMA3E, SEMA6D, SEMA7A, SERPINB2, SFRP1, SH2D1B, SH3BP1, SHANK1, SHANK3, SHH, SHOX2, SIRPG, SLC1A2, SLC1A3, SLC35F6, SLC5A3, SLCO1A2, SLIT2, SLITRK1, SMOC1, SNCB, SNCG, SOCS5, SORL1, SOX11, SOX9, SPACA3, SPI1, SPINK4, SPP1, SPRED1, SPRY2, SPRY4, SPTA1, SPTBN2, SPTBN4, SRM, ST8SIA2, STARD8, STC1, STX1B, SVIL, SYK, SYT13, SYT3, SYT4, TAFA3, TAS2R14, TBX2, TBX5, TBXAS1, TCF21, TCP1, TFAP2B, TGFA, TGFBR2, THEM5, TIMP4, TLE5, TLL2, TLR2, TLR6, TMED1, TMEM100, TMEM119, TMEM98, TNFRSF11A, TNFRSF1B, TNFRSF21, TNFSF11, TNFSF4, TOMM5, TOX, TREM2, TRIM9, TSLP, TTBK1, TYRO3, UCHL1, UFM1, UTP18, VAV3, VCP, VTCN1, WDR46, WHRN, WLS, WNT11, WNT5A, WWTR1, XDH, XIRP2, XRCC4, XYLT1, YWHAE, ZBTB16, ZFPM2, ZNF658
Column: NIHMS2045162-supplement-Supplementary_Table_2.xls-GO_MSC-MEMvsMSC-KSHVMEM_Long-Unnamed_19

Genes (374): ABCB4, ABCD2, ABHD2, ACE, ACP3, ACP5, ACSL1, ADAM15, ADAMTS18, ADORA1, ADRA1A, ADRA1B, ADRB2, AJAP1, AKR1B1, AKR1C3, AKR1C4, AKT1, ALPL, ANGPT1, APOA5, AREG, ARHGAP29, ARHGEF3, ARL6IP5, ASMT, ASPH, ATP5IF1, ATP6V0D1, ATP6V0E2, AVPR1A, B3GALT1, BAIAP2, BATF, BCL2, BCL2L1, BDKRB2, BEST1, BHMT2, BMP2, BMP4, BTC, C1QTNF1, CACNA2D1, CACNG7, CADM1, CAMK1, CAMK2B, CAMK2N1, CAV1, CBLN1, CCK, CCL2, CCL3, CCL7, CCT2, CD109, CD177, CD83, CD9, CDKN2A, CEBPA, CHL1, CHST8, CIITA, CLEC12B, CLU, COL18A1, COLEC12, COX14, CRACD, CRHBP, CRLF2, CRTAM, CSF1, CSRP3, CTNNBIP1, CTSL, CX3CL1, CXCR4, CYFIP2, CYLD, CYP46A1, CYSLTR2, DBNDD1, DGAT2, DGKG, DIMT1, DISP3, DKC1, DLD, DNAI3, DNAJB1, DRAXIN, DRD2, DRG1, ECSCR, EDA, EDNRB, EFNA5, EIF2AK4, ELMO1, EMB, EPHA4, EPHB2, ERLEC1, F2R, F2RL3, FABP4, FBXO2, FCF1, FGF12, FGF16, FKBP1A, FLT1, FMN1, FOLR3, FPR2, GABRB1, GALNT11, GALNT3, GALNT5, GDAP1, GFAP, GGT5, GLMP, GNG2, GPNMB, GPR20, GPR27, GPR37, GPR68, GRAMD4, GRIN2A, GSTM2, GSTP1, GYG2, HBEGF, HEPH, HHLA2, HLA-DMA, HLA-DMB, HLA-DPB1, HMOX1, HPGD, HRH2, HSP90AA1, HSPA5, HSPD1, HSPH1, ID1, IDH1, IGF2BP1, IL1A, IL1B, IL34, IL6R, IQGAP2, ISLR2, ITGA2, ITGB1BP1, ITGB6, ITM2A, JPH1, JUP, KARS1, KDELR3, KIF1C, KITLG, KLRC3, KLRC4, KLRC4-KLRK1, KLRK1, LMNA, LRP4, LRRK2, LSM4, MAGT1, MAP1A, MAP2, MAP4K4, MAPK1, MCF2L, MEF2C, METTL8, MFSD1, MMP14, MMP3, MMP8, MOXD1, MPHOSPH10, MPHOSPH6, MRPS34, MT1A, MTSS1, NCOA4, NDUFAB1, NDUFAF2, NDUFV2, NEFL, NETO2, NEURL1, NKD2, NKX6-1, NLGN4Y, NOP16, NRP1, NTRK3, NUDT8, OASL, ODC1, OPRL1, OR10A6, OR2AG2, OR2D2, P2RY6, PAK1, PARL, PCDH19, PCDHAC2, PDGFC, PECAM1, PF4, PGR, PIP, PKD1L3, PKIA, PLA2G10, PLA2G1B, PLA2G3, PLA2G5, PLA2G7, PLA2R1, PLAC8, PLAUR, PLPP2, PLXNA4, PMAIP1, POLB, PPARG, PPARGC1B, PPFIA2, PPP1CA, PRDX1, PRDX2, PRKAR2B, PRLR, PRMT2, PSME2, PTAFR, PTGFR, PTPA, PTPN22, PYCARD, RAB27B, RAB38, RAB7A, RAET1E, RASA1, RASAL3, RASIP1, RBPJ, RELN, RHOJ, RHOU, RNF14, ROBO2, ROBO4, RORB, RPS27L, RRP36, RSPO2, S100A4, S1PR3, SALL1, SCARA3, SCN2A, SDC1, SDHAF2, SEC62, SELP, SEMA3A, SEMA3D, SEMA3E, SEMA4B, SEMA4F, SEMA7A, SERPINA1, SFRP1, SH2B3, SH2D1B, SHANK1, SHANK3, SHH, SIGLEC15, SIRPG, SLC12A7, SLC1A3, SLC4A10, SLCO1A2, SLCO2B1, SLIT2, SLITRK1, SMOC1, SNAP25, SNF8, SOCS1, SOCS5, SOX11, SOX2, SOX9, SPI1, SPINK4, SPOCK3, SPP1, SPRY2, SPTA1, SPTBN4, SRI, ST13, STX1B, SULT1B1, SUSD4, SVIL, SVIP, SYK, SYN2, SYT1, SYT4, TAFA3, TBC1D4, TBX2, TBX5, TESC, TFAP2B, TGFBR2, TIMP4, TLR1, TLR2, TM9SF2, TMEM119, TMEM98, TMOD1, TNFAIP3, TNFRSF11A, TNFRSF1B, TNFRSF21, TNFSF10, TNFSF11, TOMM5, TOX, TREM1, TREM2, TSLP, TTBK1, TWSG1, UBASH3B, UCHL1, UNC13C, VAV3, VCP, WDR43, WFS1, WNT5A, WT1, WWTR1, XDH, XG, XYLT2, YIPF7, ZBTB16, ZFPM2, ZIC1, ZNF365
Column: NIHMS2045162-supplement-Supplementary_Table_2.xls-GO_MSC-MEMvsMSC-KSHVMEM_Long-Unnamed_20

Genes (377): AADAC, ABCB4, ABCD2, ABHD2, ACAT1, ACE, ACKR4, ADAM15, ADAMTS16, ADAMTS18, ADAMTSL2, ADD2, ADGRG5, ADRA1B, ADRB2, AKR1B10, AKR1C3, AKR1C4, ALOX15, ANGPT1, ANO1, ANXA1, APOA5, APP, AQP5, AREG, ARF3, ARHGAP18, ARHGEF3, ASPH, ASPN, ATP2B4, ATP5MG, ATP5PD, ATP6V1A, ATP8A2, AVPR1A, B3GALNT1, B3GNT7, B4GALT6, BAD, BAIAP2, BATF, BCL2, BCL2L1, BGLAP, BMP2, BMP4, C1QTNF1, CADM1, CAMK2B, CAMK2N1, CBLN1, CCL13, CCL2, CCL3, CCL7, CCT6A, CD22, CD9, CDH10, CDH19, CDKN2A, CDKN2B, CEBPA, CH25H, CHCHD4, CHI3L1, CHL1, CIITA, CITED1, CLDN11, CLEC12B, CLTRN, CLU, COA3, COL17A1, COL18A1, COLEC12, CORO2B, COXFA4, CRHBP, CRLF2, CRTAM, CTNNA2, CTSK, CTSL, CX3CL1, CXADR, CXCL12, CXCL3, CXCL5, CYFIP2, CYP19A1, CYP2J2, CYTH4, DCC, DENR, DLGAP1, DNAI3, DNAJA1, DNLZ, DRAXIN, DRD2, DUOX2, ECSCR, EDNRB, EFNA5, EPB41L3, EPGN, EPHA4, EPHB2, ERC2, ERI1, ERRFI1, EXT2, EXTL3, F2R, F2RL1, F2RL3, FABP3, FABP5, FAM20C, FDX2, FGF12, FGFBP1, FKBP1A, FMN1, FOXA2, FPR2, FYCO1, GABRA5, GABRB1, GAS7, GCLM, GFAP, GGT5, GLMP, GLRX5, GPR27, GPR4, GPR68, GSTM1, GSTO2, GSTP1, HBEGF, HEYL, HLA-DOA, HLA-DPB1, HLA-DQA2, HMGA2, HMOX1, HOPX, HSP90AB1, HSP90B1, HSPA4, HSPA8, HYAL2, ICOSLG, ID1, IDO1, IL1A, IL1B, IL34, IL4, IL4R, INA, IQGAP2, IRAK2, IRAK4, ITGA2, ITGA6, ITGB2, JPH1, KCNK2, KITLG, KLRC1, KLRC3, KLRC4-KLRK1, KLRK1, KRT12, KSR2, LAMTOR5, LAPTM5, LIF, LMAN1, LPAR3, LPAR4, LPCAT2, LPO, LPXN, LRP4, LRP8, LRRK2, MAP2, MAP2K2, MAP4K4, MAPK8IP2, MDK, MGAT5B, MMP13, MMP14, MMP2, MRPL3, MT1X, MT2A, MT3, NEFL, NKD2, NKX2-6, NLGN4X, NLRP3, NMB, NOP10, NOP14, NOX5, NPTX1, NPTX2, NR4A2, NRP1, OR1K1, OR2D3, OSBP2, OSR1, OSTN, OXCT1, P2RY1, PARM1, PAX8, PCDH15, PCDH17, PCDHA12, PF4, PGR, PIK3CG, PKD1L3, PLA2G1B, PLA2G3, PLA2G5, PLAU, PLD6, PLPP3, PLXNA4, PMP2, PPARG, PPP2R1A, PRLR, PRNP, PROM1, PRXL2A, PSMC2, PSMD14, PTAFR, PTHLH, PTPN22, PTPRC, PTRH2, RAB7A, RAB7B, RAET1E, RASAL3, RASIP1, RGS2, RHOU, RND2, RNF112, RNF125, ROBO2, ROBO4, ROCK2, RORB, RPL13A, RPL6, RPS16, RSPO2, RTN4R, RTN4RL1, S100A4, S100A6, S100B, SAMSN1, SASH1, SCG2, SCN2A, SCNN1A, SCNN1B, SCNN1G, SDC4, SDK1, SEC22B, SEC61B, SEMA3A, SEMA3D, SEMA3E, SEMA4B, SEMA4F, SEMA6B, SEMA6D, SFRP1, SFRP2, SH2B3, SHANK1, SHANK3, SHH, SHOX2, SIGLEC15, SLC25A5, SLC25A6, SLC26A4, SLC5A3, SLITRK2, SMS, SNCB, SNX8, SOBP, SOCS1, SOD1, SORL1, SOX2, SPACA3, SPI1, SPOCK3, SPP1, SPTA1, SPTBN4, ST18, ST3GAL5, ST6GALNAC4, STOML2, STUB1, STX1A, SUCLG1, SULT1B1, SUSD4, SVIL, SYK, SYT4, TBX5, TBXA2R, TESC, TFAP2B, TGFA, TGFBR2, TLL2, TLR2, TLR6, TMEM108, TMEM25, TMEM98, TNFRSF11A, TNFRSF21, TNFSF11, TREM1, TREM2, TREML4, TRIAP1, TRIM2, TRMT112, TSPAN6, TTBK1, TUBB4A, TWSG1, TYRP1, UFD1, UNC13C, UST, UTP6, VAV3, VPS36, WDR77, WFS1, WLS, WNT5A, WT1, ZBTB16, ZMPSTE24, ZNHIT6
Column: NIHMS2045162-supplement-Supplementary_Table_2.xls-GO_MSC-MEMvsMSC-KSHVMEM_Long-Unnamed_21

Genes (368): ABCB4, ACE, ACSL1, ADAMTS18, ADAMTS3, ADD2, ADGRG1, ADRA1A, ADRB2, AKR1B1, AKR1B15, AKR1C3, ALDH1A1, ALOX15, ALOX15B, ALPL, AMD1, ANGPT1, ANO1, ANPEP, ANXA1, AP3D1, APOA1, APP, ARHGAP40, ARHGDIB, ARRB1, ATP5F1B, ATP5F1E, ATP5IF1, ATP6V0A4, ATP6V1A, ATP8A1, ATP8A2, AVPR1A, AZGP1, B3GAT3, B4GALT6, BAIAP2, BATF, BEST2, BGLAP, BIRC3, BMP2, BMP4, C1QTNF1, C3AR1, CADM1, CAMK2B, CASK, CCL13, CCL2, CCL3, CCND1, CCT7, CD109, CD180, CD22, CD83, CD8A, CDH18, CDH20, CEBPA, CECR2, CH25H, CHI3L1, CHL1, CHMP3, CHST11, CITED1, CLCF1, CLEC12B, CLTRN, CNTN4, COL4A5, COLEC12, CORO2B, CPM, CPT1A, CRABP2, CRACD, CRHBP, CRTAM, CSF1, CSRP3, CST1, CTNNBIP1, CTSK, CX3CL1, CXCL1, CXCL12, CXCL3, CYFIP2, CYP19A1, CYP46A1, DCBLD2, DCC, DOCK8, DRD2, EDNRA, EFNA5, EIF4E, ELOVL6, EPGN, EPHA4, EPHB2, ERBB4, ERC2, ERRFI1, ETV1, EXOC5, F2R, F2RL1, F2RL3, FABP3, FABP4, FABP5, FASLG, FBXO17, FDX1, FERMT1, FKBP1A, FOXA2, FOXL2, FZD8, GABARAP, GABRA5, GABRB2, GALNT3, GDF10, GIP, GPER1, GPNMB, GPR27, GPR37, GPR68, GRIN2A, GRM5, GSTP1, HAND2, HCRTR2, HLA-DMA, HLA-DMB, HLA-DOA, HLA-DPB1, HMGA2, HMOX1, HPGD, HSP90AB1, HSPA4, HSPA9, HSPD1, ID1, IDH1, IGF2BP1, IL1A, IL1B, ILDR2, INSYN2B, ITGA2, ITGA5, ITGB2, ITGB6, ITK, JCHAIN, KCNN4, KITLG, KLRC4-KLRK1, KLRK1, LAMTOR5, LCE3A, LCP1, LGR6, LHFPL3, LIMK1, LPAR1, LPAR3, LPO, LRP3, LRP4, LRRK2, LY96, LYRM7, MAFB, MAP1A, MAPK3, MAPK9, MDK, MEF2C, MMP13, MMP2, MON1A, MPDU1, MPV17L, MRPL17, MRPL20, MRPS34, MT3, MTSS1, NCALD, NDUFAF2, NDUFB2, NDUFS8, NEFL, NEURL1, NFIB, NKX2-2, NKX6-1, NLGN4X, NLRP3, NOB1, NOX4, NPC1, NPM1, NRP1, NRROS, OAS3, OPA1, OR10A6, OR4F29, OR6A2, OSTN, P2RY1, PAK3, PARK7, PAX8, PDGFRA, PDIA4, PDPN, PECAM1, PFN2, PGR, PIK3CG, PKIA, PLA2G10, PLA2G1B, PLA2G3, PLA2G4A, PLA2G5, PLA2G7, PLA2R1, PLAT, PLXNA4, PNP, POGLUT2, POMGNT1, POSTN, POU2F2, PPARG, PPARGC1B, PPFIA2, PPP3CA, PREX2, PRKACA, PRKAR2B, PROM1, PRSS3, PTAFR, PTHLH, PTN, PTPN22, PTPRU, PXYLP1, RAB3D, RAET1E, RASAL3, RBPJ, RELN, RET, RGS2, RHOJ, RIOK1, ROBO4, RPF2, RPL35, RPS19, RSAD2, RTN4RL1, RWDD1, S100A4, S100B, SALL1, SCAMP3, SCNN1B, SDC1, SEC61A1, SEMA3A, SEMA3D, SEMA3E, SEMA6B, SEMA7A, SEPTIN8, SFRP1, SH2B3, SH2D1B, SHH, SIRPG, SLC1A2, SLC20A1, SLC26A4, SLC5A3, SLIT2, SLITRK1, SLITRK4, SOX5, SOX9, SPI1, SPINT1, SPRY2, SPTA1, SPTBN2, SSR3, ST8SIA2, STRC, STUB1, STX1A, SUCLG2, SUCNR1, SUSD4, SYK, SYT13, SYT4, SYT7, TBC1D4, TBXAS1, TCTN1, TFAP2B, TFPI2, TGFBR2, TIMP3, TLR2, TLR5, TLR6, TMED10, TMED9, TMEM100, TMEM14A, TMEM229B, TMOD1, TNFSF4, TOMM34, TOX, TREM2, TREML4, TRIM2, TRMT2B, TSLP, TSPAN32, TTBK1, TUBB4A, TWSG1, UBL5, UCHL1, UNC5D, USP13, UTP3, VAV3, VEGFC, VEPH1, WLS, WNT11, WNT5A, WWTR1, XIAP, YWHAB, ZBTB16, ZMPSTE24, ZNF365
Column: NIHMS2045162-supplement-Supplementary_Table_2.xls-GO_MSC-MEMvsMSC-KSHVMEM_Long-Unnamed_22

Genes (363): A2M, ABCE1, ABI3, ABLIM3, ACAT1, ACE, ACO2, ACOX1, ADAMTSL2, ADD3, ADGRG1, ADORA1, ADRA1D, ADRB2, AJAP1, AKR1B10, AKR1C1, AKR1C2, AKT1, ALDH1A3, ALOX15B, ALPL, AMD1, ANGPT1, APOA1, APP, AREG, ARHGAP18, ASPH, ATP5MC2, ATP6V0D1, ATP8A1, ATP8A2, AVPR1A, B3GALNT1, B3GALT5, B3GALT6, BAD, BAG4, BAIAP2, BAK1, BATF, BCL2, BCL2L1, BGLAP, BLK, BMP2, BOLA2, C1QBP, C8A, CA7, CACNG8, CAMK2N1, CCL13, CCL2, CCL3, CCL7, CD180, CD8A, CDH10, CHL1, CHST4, CITED1, CLEC12B, CLTRN, CMKLR1, COPE, CORO2B, CPM, CSF1, CSRP3, CST1, CTHRC1, CTNNBIP1, CTSB, CX3CL1, CXADR, CXCL1, CXCL10, CXCL3, CYFIP2, CYP19A1, CYP46A1, CYP4F11, DCBLD2, DCC, DGKG, DLD, DNAJC18, DNLZ, DPEP1, DPP4, DRD2, EDEM1, EDNRB, EFNA5, EIF3A, ENAM, ENPP4, ENSA, EPHA4, EPHB1, EPHB2, ERBB4, EXOSC4, EYA2, F2R, FABP3, FABP4, FABP5, FAM89B, FASLG, FBXO27, FGD3, FGF1, FKBP1A, FLT3, FMN1, FOSL1, FOXA2, FPR2, FRMD7, GABRA5, GAL, GALNT8, GDF10, GNG2, GPR20, GPR27, GPR65, GPR68, GPX3, GRIN2A, GSTM2, GSTP1, GTF2H5, GTF3A, HAS2, HBEGF, HECTD1, HEXB, HLA-DMA, HLA-DPB1, HMOX1, HS6ST2, HSBP1, HSD17B14, HSP90AA1, HSP90B1, HSPA8, HSPD1, HYAL2, ID1, IL17D, IL17RD, IL1B, IL34, IL4R, IL6R, IL6ST, IQGAP2, IRAK2, ITGA2, ITGA4, ITK, ITM2A, JPH1, KCNMB3, KITLG, KLK7, KLRC1, KLRC4-KLRK1, KLRK1, KRT12, LACC1, LCP1, LGALS3, LGR4, LIF, LIPG, LPAR1, LPAR3, LPO, LPXN, LRRK2, MAN1A1, MAP2, MAPK8IP1, MAPK8IP2, MAPK9, MDH1, MDK, MEF2C, MILR1, MMP2, MMP8, MRPL15, MRPL3, MTSS1, MVP, MYOC, NCKAP5, NDUFB4, NEFL, NET1, NKD2, NKX2-2, NKX6-1, NLRP3, NMB, NOL11, NOX4, NPTX1, NR4A2, NRP1, OAS3, OAZ2, OR2D3, OR4F5, OR5C1, OSR1, P2RX3, P2RY1, P2RY2, PAIP1, PAK1, PAK3, PAK5, PCLO, PCSK1, PDE4B, PDK4, PECAM1, PENK, PF4, PGR, PIK3CG, PLA2G10, PLA2G1B, PLA2G3, PLA2G4A, PLA2G5, PLAUR, PLXNA4, PNP, PPARG, PPARGC1B, PPIF, PPP3CA, PRDM16, PRDX1, PRKAR2B, PRLR, PRNP, PROM1, PRRX1, PTAFR, PTGER2, PTHLH, PTPN22, PTPRO, PTPRT, PTPRU, RAET1E, RASA1, RASAL3, RASGEF1C, RASIP1, RELN, RGS2, RIPK2, RNF14, ROBO2, RPL6, RPN1, RPS5, RSAD2, RSPO2, RTN4, RXFP1, S100A4, S100B, SCN1A, SCN2B, SCN7A, SCNN1B, SCNN1G, SCUBE3, SDC4, SEC16B, SEMA3A, SEMA3D, SEMA4B, SEMA4F, SEMA6D, SEMA7A, SERPIND1, SFRP1, SH2B3, SH2D1B, SHANK1, SHH, SIRPG, SLC20A1, SLC25A22, SLC25A46, SLC4A7, SLC4A8, SLCO2B1, SLITRK4, SMOX, SNAP25, SNX10, SOD1, SORL1, SOX11, SOX2, SPI1, SPINT1, SPP1, SPRY2, SRPX2, ST14, ST3GAL4, ST8SIA2, STX1A, SULT1B1, SWAP70, SYK, SYT1, SYT4, SYT7, TAFA3, TBX5, TFAP2B, TGFBR2, THEM5, TLR2, TLR6, TMED10, TMEM108, TMEM25, TNFAIP3, TNFSF11, TNFSF4, TOMM6, TP63, TREM1, TREM2, TREML4, TSLP, TUBB3, UBB, UCHL1, UQCRFS1, USP7, VAV3, VCP, VEGFC, VRK2, WLS, WNT5A, WT1
Column: NIHMS2045162-supplement-Supplementary_Table_2.xls-GO_MSC-MEMvsMSC-KSHVMEM_Long-Unnamed_23

Genes (361): ABCC8, ABCG2, ACE, ACSS3, ADAMTS18, ADD2, ADGRL4, ADGRV1, ADH1C, ADORA1, ADRA1A, ADRB2, AKR1C2, AKR1C3, AKT1, ALDH1A3, ALOX15, ALPL, ANGPT1, ANO1, ANXA1, AP3D1, APOA1, APP, AQP5, AQP7, AREG, ARHGAP18, ARHGAP40, ARHGEF3, ASB2, ATP5IF1, ATP6V1F, B3GALT1, B4GAT1, BAIAP2, BANK1, BATF, BCL2, BDKRB1, BDKRB2, BIRC3, BLK, BMP2, BMP4, BOD1, BPI, BTC, C1GALT1, CAMK2B, CASP3, CCL13, CCL2, CCL3, CCL7, CD101, CD109, CD177, CD22, CD47, CEBPA, CHI3L1, CHL1, CHORDC1, CHST8, CITED1, CLEC12B, CLU, CNGA3, CNTNAP3, COL13A1, COPA, COXFA4, CRACD, CRTAM, CRTAP, CSF1, CST2, CST4, CTHRC1, CTNND2, CTSL, CX3CL1, CXADR, CXCL12, CXCL5, CYB561, CYFIP2, CYP19A1, CYP1A1, CYP46A1, DAPK2, DCC, DHRS9, DIMT1, DLGAP1, DPEP1, DRD2, DUOX2, DUOXA1, EDNRA, EFNA5, EGR3, EIF3I, ELOVL6, EPHA4, EPHB2, ERBB4, ERC2, ERRFI1, ETHE1, F2R, FABP5, FBXO27, FBXO6, FGD3, FGF12, FGL2, FKBP1A, FLT1, FMN1, FOXA2, FXN, GABRA5, GABRB2, GALNT14, GPNMB, GPR4, GPRASP3, GRAMD4, GSTM2, GSTP1, HHLA2, HIPK2, HLA-DOA, HLA-DPB1, HM13, HMGA2, HMOX1, HS2ST1, HSPD1, HSPH1, ID1, IGFBP5, IL34, IL4R, INSIG1, ISCU, ISLR2, ITGA2, ITGB2, ITGB6, ITGB8, ITK, JUP, KCNK2, KIFBP, KITLG, KL, KLRC4-KLRK1, KLRK1, KRR1, KRT12, LAMP2, LIF, LIMK1, LIPG, LIPM, LMOD2, LPAR1, LPAR3, LPXN, LRP8, LRRK2, MAFB, MALSU1, MAP2K1, MAPK15, MAPK8IP1, MCF2L, MDK, MERTK, MFSD2A, MKKS, MMP16, MRPL17, MRPS18B, MSX1, MT1X, MT3, MYO5C, NBN, NCAM2, NDN, NDRG4, NDUFB4, NDUFB9, NDUFS5, NEFL, NKD2, NLGN4X, NOX3, NPM3, NPTX2, NRP1, NRROS, NTRK3, OAS1, OASL, OR2D2, OR2S2, OR4F29, OR6A2, OSTN, PAK1, PAX8, PCDH11X, PCSK1, PDGFC, PECAM1, PGR, PHEX, PIK3C2G, PITRM1, PKD1L3, PLA2G10, PLA2G1B, PLA2G3, PLA2G4A, PLA2G5, PLPPR4, PLXNA4, PNLDC1, PNP, PPARG, PPFIA2, PPP1CA, PQBP1, PRDX2, PREX2, PRKAR2B, PRLR, PTAFR, PTGER2, PTN, PTPN22, PTPRO, PTPRT, RAB34, RAB38, RAB7A, RAB7B, RAC2, RAC3, RAET1E, RALA, RASAL3, RASIP1, RELN, RFPL4A, RGMA, RGS2, RHOJ, RHOU, RNF112, RNF14, RNF180, ROBO2, RPL14, RPS15, RSPO2, RTN4, RTN4R, S100B, SCN2B, SCNN1G, SCUBE3, SEC23A, SEMA3D, SEMA3E, SEMA4B, SEMA6B, SERPIND1, SFRP1, SH2B3, SH2D1B, SHANK1, SHH, SIRPG, SLC14A1, SLC20A1, SLC27A6, SLC2A8, SLITRK1, SLITRK4, SOCS1, SOCS5, SOX2, SOX9, SPOCK3, SPP1, SPRED1, SPRY1, SPRY2, SPTA1, SPTBN2, SRPX2, ST3GAL4, ST8SIA2, STARD8, STT3B, SUCLA2, SUCNR1, SUSD4, SVIL, SYK, SYN2, SYT4, SYT7, TBXA2R, TBXAS1, TFPI, TFRC, TGFA, TGFB3, TGFBR2, TIMP3, TIMP4, TLR2, TLR4, TLR6, TMEM108, TMEM98, TMOD1, TNC, TNFRSF10C, TNFRSF11A, TNFSF10, TNFSF11, TOMM22, TPPP3, TREM2, TREML4, TRIB2, TSG101, TWSG1, TYRO3, UBE2L3, UFD1, USP13, UTP20, UTP25, VAT1, VAV3, WLS, WNT5A, XG, YBX1, ZBTB16, ZMPSTE24, ZNF804A
Column: NIHMS2045162-supplement-Supplementary_Table_2.xls-GO_MSC-MEMvsMSC-KSHVMEM_Long-Unnamed_24

Genes (362): A2M, ABHD2, ABI3, ACE, ACOT7, ADAM15, ADD2, ADD3, ADORA1, ADRA1A, ADRA1B, ADTRP, AKR1B1, AKR1C3, AKTIP, ALOX15, ALPL, ANK3, ANO1, ANXA1, ARCN1, ARHGAP40, ARHGDIB, ARRB1, ATP5F1C, ATP6V0E1, ATP8A2, B4GALT6, BAG3, BAIAP2, BCL2, BCL2L1, BCL2L2, BDKRB1, BGLAP, BIRC3, BLK, BLOC1S2, BMP2, BMP4, BMS1, BTC, C1GALT1C1, C1QL4, C1QTNF1, CALCB, CAMK1, CAPZA1, CAV1, CCL2, CCL3, CCL7, CCR1, CCT3, CD101, CD180, CD83, CD8A, CD96, CDH17, CDKN2B, CEBPA, CECR2, CHI3L1, CHL1, CHRM3, CHST6, CITED1, CLEC12B, CLIC2, CLU, CMKLR1, CNGA3, COL14A1, COLEC12, CPT1A, CRABP2, CRHBP, CTNNA2, CTNNBIP1, CX3CL1, CXADR, CXCL1, CXCL10, CXCL12, CXCL5, CXCR4, CYP19A1, DAXX, DCC, DCDC2, DENND10, DGKG, DHRS2, DISP3, DNAJA1, DNER, DOCK8, DPP4, DRD2, DUOXA2, EDEM2, EDNRB, EFNA5, ELOVL6, EPB41L3, EPHA4, EPHB2, ERC2, ERCC1, ETFA, F2R, F2RL3, FABP4, FABP5, FASLG, FGF1, FKBP1A, FLT1, FOXA2, FPR2, GABRB2, GAL, GALNT4, GALNT5, GCLM, GDAP1, GFAP, GGT5, GLO1, GPR27, GPR65, GPR68, GRIN2A, GSTM2, HBEGF, HERC5, HLA-DMB, HLA-DPB1, HMGA2, HMOX1, HRH2, HS3ST3A1, HSP90AA1, HSPA5, HSPD1, IBSP, ID1, IGFBP5, IL4R, IL6R, ILDR2, IMP4, IQGAP2, IRAK4, IRS1, ITGA2, ITGA6, ITGB2, ITGB6, ITK, JUP, KCND2, KITLG, KLK7, KLRC1, KLRC3, KLRC4-KLRK1, KLRK1, LACC1, LAMTOR4, LAPTM5, LGALS3, LIF, LMAN2L, LMOD2, LPAR1, LPAR3, LPAR4, LPO, LPXN, LRP4, LRP8, LYRM4, MAP2, MAP4K4, MAPK8IP2, MCF2L, MDGA1, ME2, MEF2C, MIPEP, MMP12, MMP16, MPHOSPH10, MPHOSPH6, MRPL15, MRPL19, MT3, MYOC, NCOA4, NDUFB9, NEFL, NEURL1, NGRN, NKX6-1, NOP10, NPTX1, NR4A2, NRCAM, NRP1, NSA2, OAS1, ODAPH, OPCML, OR1K1, OR4F5, OR52H1, OR5C1, OST4, OSTN, OTOF, OXCT1, P2RY6, PAK1, PAK5, PARK7, PAX8, PCDHA3, PDCL3, PDPN, PECAM1, PFN2, PIGR, PIK3R3, PLA2G1B, PLA2G3, PLA2G5, PLA2R1, PLAC8, PLAUR, PLPPR4, PMP2, PPARG, PPARGC1B, PRDM16, PREX2, PRLR, PRPH2, PSMB8, PSMC5, PTAFR, PTGS1, PTPN22, PTPRC, PTPRO, RAB13, RAB38, RAB7B, RAET1E, RANGRF, RASAL3, RASIP1, RBPJ, RGMA, RGS2, RHOJ, RHOU, RIPK2, RND2, RNF180, ROBO2, RPL17, RPS8, RTN4RL1, RXFP1, S100B, S1PR3, SCN1B, SCN2A, SCN4B, SCN7A, SCNN1B, SDC4, SDHD, SEMA4F, SEMA7A, SFRP1, SGK3, SH2B3, SH2D1B, SHH, SIGLEC15, SLCO1A2, SLCO2B1, SLIT2, SMOX, SNX10, SOCS1, SORL1, SOX11, SOX2, SOX9, SPI1, SPINT1, SPRY1, SPRY2, SPRY4, SPTA1, SPTBN4, ST14, ST18, ST3GAL5, STOML2, STUB1, STYK1, SUCNR1, SUSD4, SVIL, SYK, SYT1, SYT3, SYT4, SYT7, TAFA3, TBX5, TCF7, TFAP2B, TGFBR2, TIMM17A, TIMP4, TLR1, TLR2, TLR6, TMEM108, TMEM119, TMOD1, TNFSF10, TOMM5, TOX, TP63, TREM1, TREM2, TREML4, TSPAN6, TTBK1, TUBB4A, UBL5, UHMK1, USP5, UTP18, VCP, VPS37B, VPS37D, VTCN1, WLS, WNT2, WNT5A, WNT9A, WWTR1, YWHAQ, ZIC1
Column: NIHMS2045162-supplement-Supplementary_Table_2.xls-GO_MSC-MEMvsMSC-KSHVMEM_Long-Unnamed_25

Genes (346): ABI3, ACAT1, ACE, ACOT7, ACSL1, ADAMTS16, ADAMTS5, ADGRG1, ADORA1, ADRB2, AJAP1, AKAP12, AKR1B15, AKR1C1, AKR1C4, ANGPT1, ANK3, ANO1, ANXA1, APP, ARHGAP40, ARRB1, ATP5MJ, ATP8A1, ATP8A2, AVPR1A, B3GNT7, B4GALT6, B4GAT1, BAD, BAIAP2, BAMBI, BDKRB2, BET1, BGLAP, BIRC2, BIRC3, BLK, BMP2, BMP4, BOP1, C1QBP, C1QTNF1, CADM1, CAPZA1, CBR1, CCL13, CCL2, CCL3, CCN6, CCND1, CCR1, CCT4, CD109, CD34, CD8A, CD96, CDK4, CDKN2B, CEBPA, CH25H, CHCHD4, CHI3L1, CHL1, CHRM3, CIAO2B, CIB1, CLIC4, CLTC, CLTRN, CLU, CMKLR1, COL13A1, COL17A1, CORO2B, CRABP2, CRHBP, CRLF2, CRTAM, CSF1, CST4, CTNNBIP1, CX3CL1, CXCL12, CXCR4, CYP19A1, CYP1A1, CYP2J2, CYP46A1, DAPK2, DBNDD1, DCC, DHRS2, DMRTA1, DNAJC13, DNM1L, DOCK8, DPP4, DPPA4, DRAXIN, DRD2, EDEM1, EDEM3, EDNRA, EFNA5, EIF4G1, EIF5AL1, ELOVL1, EPHA4, EPHA6, ERC2, F2R, FABP4, FABP5, FBXO44, FGD4, FKBP1A, FLT1, FOXL2, FPR2, FRMD7, GABRA5, GABRB2, GALNT11, GALNT7, GALNT8, GDF5, GLUL, GPNMB, GPR27, GPR37, GPR68, GPRASP3, GPX1, H2AX, HAND2, HLA-DOA, HLA-DPB1, HPGD, HSP90AA1, HSP90AB1, HTRA1, HYAL2, ICOSLG, ID1, IL17D, IL21R, IL34, IL4, IL4R, IL6R, IL6ST, ILDR2, IQGAP2, IRAK2, IRS1, ITGB2, ITK, JPH1, KCNA1, KCND2, KCNK2, KITLG, KLK7, KLRK1, KSR2, LCTL, LGALS3, LGR4, LIF, LPAR3, LPAR4, LPXN, LRP4, LRRK2, MACIR, MAN1A1, MAP1A, MAP4K4, MAPK8IP1, MAPK8IP2, MDK, MILR1, MMP3, MMP8, MRPL20, MRPL37, MRPS18B, MT3, MYPN, NDN, NDUFB10, NDUFB2, NDUFC2, NDUFV3, NEFL, NETO2, NFIB, NKX2-2, NKX6-1, NLGN4X, NLGN4Y, NLRP3, NRP1, NRROS, NTRK3, OASL, OR2D2, OR2S2, OR3A1, OR4F29, OR4F5, OSR1, P2RY6, PAK1, PALMD, PAPPA, PARK7, PAX8, PECAM1, PENK, PF4, PHEX, PIK3CG, PITHD1, PLA2G1B, PLA2G4A, PLA2G7, PLAC8, PLAU, PLAUR, PLPPR4, PLXNA4, PMAIP1, POU2F2, PPARG, PPFIA2, PPP3CA, PRDX2, PRELID1, PROM1, PSMD10, PTAFR, PTGDR, PTGER2, PTHLH, PTPN22, RAB34, RAB3D, RAB7A, RAB7B, RAET1E, RASA1, RASAL3, RFPL4AL1, RGMA, RGS2, RHOJ, RILP, RIPK2, RNF180, ROBO2, RPL13A, RPL23A, RPS14, RPS16, RRP36, RTN4R, SCN2B, SCYL1, SDF2L1, SDHC, SEMA3D, SEMA3E, SEMA4B, SEMA6B, SEPTIN8, SFRP1, SHANK1, SHH, SIRPG, SLC16A6, SLIT2, SLITRK1, SMYD3, SNCB, SNX10, SOCS5, SOX11, SOX9, SPI1, SPRY2, SPTA1, ST8SIA2, STEAP3, STYX, SUFU, SUMO2, SVIL, SYK, SYNDIG1, SYT13, SYT4, SYT7, TAF1B, TAS2R43, TBX2, TBX5, TBXA2R, TESC, TFAP2B, TGFA, TGFBR2, TIMM23, TIMP3, TLR10, TLR2, TLR6, TMEM98, TMOD1, TMTC3, TNFAIP6, TNFRSF19, TNFSF10, TNFSF4, TOMM6, TREM2, TRMT112, TSLP, TTBK1, TUSC3, TWSG1, TYRO3, UGT8, VMA22, VPS41, VPS4A, WDR46, WFDC1, WLS, WNT11, WNT2, WNT5A, WT1, XDH, ZNF365
Column: NIHMS2045162-supplement-Supplementary_Table_2.xls-GO_MSC-MEMvsMSC-KSHVMEM_Long-Unnamed_26

Genes (351): ACE, ADD2, ADGRV1, ADORA1, ADRA1A, ADRA1B, ADRB2, AKR1C1, AKT1, ALDH1L1, ALOX15B, ANGPT1, ANKH, ANO1, ANXA1, APELA, APOA1, APOO, APP, AQP7, ARF4, ARHGAP22, ARRB1, ASPH, ATP5F1E, ATP5PB, ATP6V0D1, ATP8A1, B3GALT1, B3GNT7, BAG3, BCL10, BCL2L1, BIRC3, BLK, BMP2, BMP4, C1QBP, C3AR1, CACNA1G, CACNG8, CADM2, CASK, CASP3, CBFB, CCL13, CCL2, CCL3, CCL7, CCND1, CCR1, CD109, CD8A, CD99, CDH19, CEBPA, CHI3L1, CHMP3, CHORDC1, CINP, CITED1, CLDN11, CLTRN, CLU, COX5A, CRABP2, CRACD, CRHBP, CRTAM, CSF1, CTHRC1, CTNNA2, CTSK, CTSL, CX3CL1, CXADR, CXCL1, CXCL12, CXCL14, CXCL5, CYFIP2, CYP19A1, CYTH4, DAPK2, DBNDD1, DCAF13, DGKB, DLX3, DOCK8, DOLK, DPP4, DRAXIN, E2F1, ECSCR, EDNRA, EFNA5, ENPP4, EPGN, EPHA4, EPHB2, ERI1, EXOC3, F2R, FABP3, FABP4, FBXL13, FCF1, FDX1, FGF16, FHOD3, FIS1, FOXL2, FPR2, FRMD7, G6PD, GABARAP, GABARAPL2, GABRA5, GDF6, GGT5, GIP, GLUL, GPER1, GPNMB, GPR27, GPX1, GRIN2A, GRN, GSTM1, GSTM2, GXYLT1, HAS2, HBEGF, HCRTR2, HLA-DPB1, HMOX1, HS3ST3A1, HS3ST3B1, HSP90AA1, HSP90AB1, HSPA5, HSPD1, HTRA3, ICOSLG, IGFBP5, IGSF3, IL11, IL34, IL4R, ILDR2, IRAK2, IRS1, IRX3, ISLR2, ITGA2, ITGB8, ITPRIP, JUP, KIAA1755, KITLG, KLK7, KLRC1, KLRC3, KLRC4-KLRK1, KLRK1, LAMP2, LAPTM5, LCP1, LGI2, LPAR1, LPAR3, LPXN, LRP4, LRRK2, MACROH2A1, MAP4K4, MAPK8IP2, MAPKAPK3, MDGA1, MDH1, MDK, MERTK, MFSD2A, MGP, MILR1, MMP14, MMP2, MPV17L, MRPL19, MRPS35, MT3, MTAP, MTERF3, MTFMT, MTSS1, MYO10, MYOC, NDUFS6, NEFL, NKD2, NKX6-1, NLGN4X, NLRP3, NOL10, NOX4, NPM1, NPTX2, NR4A2, NRP1, NRROS, OASL, OR10A6, OR1K1, OR2D2, OR2H2, OR4F5, OR52H1, OSTN, P2RY1, PAK1, PARD6B, PARP1, PCDHGC5, PCSK1, PDE1B, PDE4B, PDGFRA, PDHA1, PDK4, PEX7, PF4, PFN2, PHEX, PI4KB, PLA2G1B, PLA2G4A, PLAAT4, PLXNA4, PMAIP1, PNP, PPARG, PPIB, PRDX4, PRLR, PRNP, PRRX1, PTAFR, PTGER2, PTN, PTPN22, PTPRO, PYCARD, RAB38, RAB7A, RALB, RELB, RGS2, RHOJ, RIGI, RINT1, RIPK2, ROBO2, ROCK2, RPL10A, RPS9, RXFP1, S100B, SAMM50, SAMSN1, SCG2, SCNN1B, SDC1, SDK1, SEC61B, SELP, SEMA3D, SEMA4F, SEMA6D, SEMA7A, SERPINA5, SFRP1, SH2B3, SH2D1B, SHANK1, SHANK3, SHH, SIRPG, SIRT2, SIT1, SLC1A3, SLC25A6, SLC29A1, SLCO1A2, SLIT2, SLITRK2, SLITRK4, SMYD3, SNCB, SNX9, SORCS3, SOX2, SPI1, SPRY2, SPRY4, SPTBN4, SRD5A2, ST6GALNAC4, ST8SIA2, STUB1, STX1B, SUCNR1, SUCO, SUMO1, SV2B, SVIL, SWAP70, SYK, SYT1, SYT13, SYT7, TBX5, TBXA2R, TECR, TENM4, TESC, TFPI2, TGFA, TGFBR2, TIMP3, TIPE3, TLL2, TLR2, TMEM108, TNFRSF11A, TNFRSF19, TNFSF10, TPPP3, TRAF3IP2, TREM2, UBE2L3, UBQLN1, UCHL1, UFD1, VEGFC, WNT5A, WNT9A, WT1, ZBTB16, ZBTB7C, ZMPSTE24, ZNF365
Column: NIHMS2045162-supplement-Supplementary_Table_2.xls-GO_MSC-MEMvsMSC-KSHVMEM_Long-Unnamed_27

Paper: PMC12068558 (part 7 of 19)
